Paper: PMC9771300
Gene lists read by software from the paper's tables and supplementary files (Rummagene). Names were converted to human gene symbols, whatever the organism studied; row order is not kept.

Column: cm9-135-2380-s003.xlsx-Sheet1-Gene_name
Caption: Supplemental Digital Content
Genes (39): F2R, MAPK1, CCR5, MTOR, MMP2, PPARA, EDNRA, MAPK10, BCHE, TLR4, FGF1, HMGCR, NOS3, NOS1, PIK3CG, TBK1, SLC6A4, ACE, PLAU, PLAT, TTR, PPARG, FGF2, MAPK3, MAPT, MAPK8, BCL2, KDR, EGFR, XDH, ERBB2, HIF1A, MMP3, NOS2, BACE1, PIK3CA, PGF, LRRK2, SRC

Column: cm9-135-2380-s003.xlsx-Sheet1-Gene_name_1
Caption: Supplemental Digital Content
Genes (39): PLG, JAK2, MAPK14, HSP90AA1, STAT3, CASP3, MME, KIT, REN, F3, CTSD, MMP9, NFKB1, MMP1, GBA1, COMT, GSK3B, TP53, F2, MPO, CSF1R, APP, PSEN1, ACHE, VCP, PTGS2, VEGFA, SERPINE1, FLT4, IL6, ESR1, PDGFRB, AKT1, AGTR1, SNCA, HTR2A, NOX4, TNF, TGFB1
